Paper: PMC8640077
Source: Rummagene, which extracts columns of genes from supplementary tables. Genes are given as human symbols even where the study used another organism, and not in the table's order.

Column: fonc-11-754845.nxml--Markers
Caption: And the correlation analysis between ACSL4 and other immune cell–related markers is presented in **Table 1**  Correlation analysis between ACSL4 and immune cell–related markers in TCGA BLCA cohortP-valueCD8ACD8BCD3ECD3DCD2CD19CD79AiNOSIRF5COX2CD163VSIG4CD66bCD11bCCR7MS4A4AHLA-DPB1HLA-DQB1HLA-DRAHLA-DPA1FOXP3CCR8TGFβ
Genes (20): MS4A4A, CD3E, CD3D, VSIG4, IRF5, CD163, CD19, HLA-DPB1, CD2, CEACAM8, CCR7, MT-CO2, HLA-DQB1, CD79A, FOXP3, CD8B, CD8A, HLA-DRA, CCR8, HLA-DPA1
